Paper: PMC3880766
Source: Rummagene, which extracts columns of genes from supplementary tables. Genes are given as human symbols even where the study used another organism, and not in the table's order.

Column: PPAR2013-541871.nxml--Gene
Caption: NOS1, NOS3, p22phox, AT1R, UCP-1, AGT, ACE, aP2, GAPDH, and RPS29 are listed in **Table 1**  Primer pairs used for amplification of selected genesSOD1SOD2SOD3NOS3NOS1GAPDHp22phoxACEAGTAT1RaP2 (FABP4)PPARγRPS29UCP-1
Genes (12): ACE, AGT, AGTR1, CYBA, GAPDH, NOS1, NOS3, PPARA, RPS29, SOD1, SOD2, SOD3
